Paper: PMC5844893 (part 1 of 4)
Gene lists read by software from the paper's tables and supplementary files (Rummagene). Names were converted to human gene symbols, whatever the organism studied; row order is not kept.

Column: 41598_2018_22753_MOESM11_ESM.xlsx-Table_S10-Gene_Symbol
Caption: genes was from the Simons Foundation Autism Research Initiative (SFARI, September 2016; Supplementary Table **10**)  Table S10
Genes (841): MTF1, DPP4, SGSM3, HDAC6, GLO1, CTNND2, WNT2, STX1A, FHIT, TRPC6, PLCD1, UBE3C, DMXL2, SLC7A3, RAI1, HTR2A, SYN1, PPP2R5D, SAE1, RASD1, NRP2, KMT2E, NF1, NEO1, CAPRIN1, TRIP12, SYT17, ASS1, NINL, SLC4A10, DUSP22, TSPOAP1, KDM6B, DIP2A, RNPS1, CD44, SCN8A, GPHN, NDUFA5, P2RX4, AHI1, GSK3B, DRD2, UPF3B, NSD1, PTGS2, INTS6, JMJD1C, NLGN2, MCM4, PCDH8, KHDRBS3, ETFB, CD38, SND1, CHST5, HRAS, FABP7, ESRRB, YWHAE, OR2T10, GALNT14, CMIP, GRIK5, CACNA2D3, PTPRT, TSC1, NLGN4Y, DOLK, OR52M1, GAS2, SLC25A24, AVPR1A, PDZD4, ADAMTS18, ACY1, CCDC91, MET, STYK1, MBD5, ITGB3, SBF1, OCRL, TERF2, NEXMIF, KDM5C, DEPDC5, SMARCC2, PCDHA6, BICDL1, ACE, FABP5, EXT1, EPHA6, RPL10, AGTR2, LRRC1, DLG4, DPP10, PTPN11, ANXA1, ELP4, IRF2BPL, ADA, CAPN12, NFIX, SH3KBP1, FOLH1, NR3C2, GRIK4, CIMAP1D, NAV2, HTR7, TDO2, FGA, RORA, DDX3X, KDM4B, LRFN5, ACHE, OPRM1, GALNT13, CHD7, KDM5B, RELN, SLC39A11, AGAP1, RAB2A, NIPA2, ADRB2, ZNF407, RERE, ATG7, PTGER3, DAPP1, ZSWIM5, ZMYND11, OTX1, UBR7, GAN, KCNJ10, KMT2C, GNB1L, CHD8, ATRNL1, MACROD2, DRD3, USP7, HMGN1, UCN3, ARHGAP15, PHF8, EXOC5, CELF4, GRM1, REEP3, ZNF462, AP1S2, MYO1A, SLITRK5, EIF4EBP2, YTHDC2, DEAF1, SNX14, RASSF5, RLIM, ANKRD11, OPHN1, DENR, PSMD10, SLC30A5, GABRA3, RAB19, MIB1, NTRK1, RIT2, VIL1, SCN2A, USP45, VLDLR, PTCHD1, NXPH1, SHOX, CYLC2, CTTNBP2, CEP41, KCNJ15, PRKCB, HOXA1, OR2M4, PARD3B, GATM, MAPK1, CHD2, BTAF1, DGKK, TLK2, RIMS3, TRIO, TNRC6B, DYDC1, CCT4, FBN1, SOX5, PDE1C, CLSTN3, NRXN1, PINX1, IMMP2L, DISC1, AHDC1, MYH4, EPS8, RIMS1, RB1CC1, FEZF2, TH, MCC, CDH9, SYT3, NCKAP5, MAPK12, RHOXF1, ITGB7, VASH1, CDH22, DIAPH3, VPS13B, PCDHA2, MED12, SLC22A9, POMGNT1, MTHFR, PHF2, CDH11, NIPA1, SRRM4, CLTCL1, CD99L2, XPO1, GAP43, GPR37, KIRREL3, RBM8A, GSTM1, GLIS1, TNN, JARID2, NTRK3, DLX6, HYDIN, DAGLA, KMT2A, APH1A, ASTN2, DCX, SYNE1, GDA, GNA14, CNTNAP2, HLA-B, DHCR7, UPF2, PRKD1, TRPM1, SYN3, GRPR, CNTN6, MRTFB, SETD2, PPFIA1, CEP290, GABRA1, APC, KCNT1, GRM4, GRM7, LAMB1, SLC12A5, HEPACAM, PACS1, MYT1L, MAGEL2, PTEN, TBL1X, PRSS38, SLC9A9, RAB11FIP5, KCND2, PCDHA12, CNTNAP3, TOP1, DNM1L, GABRB1, MSN, GRIN2B, MECP2, KIT, POU3F2, CADM2, PCDHA13, TUBGCP5, PCDH15, TBL1XR1, ESR2, OXTR, LMX1B, NR2F1, NOS1, ADARB1, HTR3A, HSD11B1, UBE3A, TBX1, EMSY, THAP8, BRCA2, SPARCL1, ST8SIA2, ITGA4, ALOX5AP, SLC1A2, PAH, COP1, SERPINE1, TCF4, FOXP1, KANK1, TMLHE, CUL7, PRKN, ADORA3, PRKDC, PAX6, BCL2, HECW2, MBD3, KLC2, MC4R, CNTN5, PITX1, DRD1, LPL, UBE2H, IL16, PON1, YEATS2, EPC2, TPO, DLGAP2, CACNA1A, MYO9B, ZNF8, GABRA5, SCFD2, LIN7B, CADM1, SETDB2, MARK1, HOMER1, CCDC88C, SNX19, ESR1, CGNL1, NRXN2, EP400, ADNP, NAALADL2, CACNA1I, ATP2B2, DVL1, SNTG2, MAL, CHRNA7, SLC6A4, SLC25A14, IL6, MAOA, STAT1, ROBO2, HCFC1, OXT, ALDH5A1, CIBAR2, EFR3A, CDKN1B, GUCY1A2, PPP1R1B, HDAC4, SIK1, APP, GIGYF1, BRINP1, SETD5, EIF4E, GIGYF2, POT1, KCNJ2, VSIG4, EP300, ERMN, UBE3B, KCNJ12, SYNGAP1, SLIT3, CHRNB3, TSC2, PCDHA7, P4HA2, SHANK1, NRG1, SLC16A3, SLC6A8, NCKAP1, FER, BCL11A, LRP2, ARHGAP32, FLT1, CDH8, HNRNPH2, NUP133, ATP1A3, MTX2, RGS7, TSPAN7, AKAP9, NBEA, PCDHA8, SLC6A1, SLC24A2, AVP, NIPBL, DUSP15, FBXO33, TAF1, CYFIP1, ZBTB20, UBL7, ARID1B, ZNF713, PDE4A, MYOZ1, FRMPD4, CTNNB1, MFRP, CBS, WAC, DST, SUCLG2, MOCOS, PATJ, INPP1, ZNF18, RBM27, GRID1, GAD1, SLC38A10, SRD5A2, FAM135B, GRIP1, GRID2IP, DAB1, DLG1, SETDB1, CUL3, PCDH10, DCUN1D1, OGT, SYN2, DDX53, SNRPN, TMEM231, PRICKLE1, TBC1D5, NLGN3, P2RX5, CACNA1D, NLGN1, DDX11, ABCA7, PCDHA5, GRID2, SDC2, KATNAL2, EXOC6B, DYRK1A, TYR, KIF13B, ST7, GPR139, HTR3C, DNAH10, UBR5, PCDHA9, IFNGR1, DAPK1, GRM8, CNTNAP5, ADK, PCDH9, VIP, MTR, KCTD13, TGM3, NRXN3, ZNF804A, FMR1, EML1, ZNF559, WNK3, GNAS, PCDHAC2, IL1RAPL2, SCN5A, CNR1, FOXG1, ATRX, HERC2, SLC16A7, SHANK3, AFF4, FBXO15, SDK1, MBD4, ALDH1A3, WNT1, PREX1, TNIP2, GRIK3, CADPS2, HCN1, GRIN1, KCNQ2, PAFAH1B1, GADD45B, ALG6, AGBL4, BCAS1, UPB1, RANBP17, CC2D1A, PLN, C4B, KRR1, CNTN4, CNTNAP4, ARNT2, RPS6KA2, KMT5B, TBC1D7, IL1R2, HS3ST5, EIF3G, TBR1, PRICKLE2, STK39, MAPK8IP2, KIF5C, AUTS2, CIB2, ERBB4, PPP2R1B, SCN4A, NFIA, DOCK10, PER1, XIRP1, CNR2, EN2, GRM5, LRRC7, RPP25, DLGAP3, UTRN, TRIM33, F13A1, CREBBP, SLCO1B3, TAF1L, FOXP2, DYDC2, SLC25A12, TCF20, FRK, NELL1, ATP8A1, ASMT, MAP2, PCDHAC1, BAIAP2, WDR93, TPH2, STXBP5, ARX, HUWE1, RBMS3, KAT2B, CACNA1C, CACNA1B, ZNF517, ARHGAP24, EXOC3, AR, SLC9A6, HOXB1, PIK3R2, PLCB1, LZTS2, GPC6, BDNF, DLGAP1, ADCY5, ADSL, SNAP25, TERT, ATP10A, NUAK1, CECR2, HDAC3, ROBO1, CAMK4, ANKS1B, DOCK4, THBS1, NPAS2, SEMA5A, GABRQ, PEX7, SLC30A3, MAPK3, SLC27A4, CA6, PDE4B, CDH10, SATB2, PCDHA3, FBXO40, NLGN4X, CACNA1E, OR1C1, LRBA, C12orf57, CX3CR1, HTR1B, SYAP1, BIRC6, SLC35A3, GPR85, LRPPRC, TAF1C, CLN8, TTN, DVL3, NCKAP5L, CTCF, MBD6, KMO, ELAVL2, EPHB6, ILF2, DNMT3A, PSD3, IFNG, CTNNA3, BIN1, ARHGAP11B, TTI2, KCNQ3, WDFY3, FABP3, PCDH19, RAPGEF4, CDKL5, KCNMA1, CYP11B1, ANK2, FAN1, ARHGAP33, FGD1, ZNF827, DOCK1, MAOB, STXBP1, FAT1, CACNA1G, SLC1A1, USP9Y, PCDHGA11, NAA15, POGZ, GSN, GABRB3, DPYD, SLC6A3, DNAJC19, MAGED1, MDGA2, NEFL, AMT, RBFOX1, GPX1, MBD1, PHRF1, DSCAM, AGMO, PCDHA4, SMARCA2, MCPH1, SMG6, NOS2, SPAST, ABAT, LEP, TSN, PYHIN1, ADORA2A, DIPK2A, THRA, EXOC6, UBA6, DMD, CSNK1D, ZNF385B, PLXNA4, CRHR2, EPHB2, TOMM20, IL1RAPL1, TERB2, PRUNE2, PCDHA11, PLAUR, IL17A, ZNF774, TET2, CAMTA1, ARHGEF9, NOS1AP, KAT6A, CDC42BPB, HLA-DRB1, GTF2I, BRAF, DMPK, GABRA4, PTPRB, RNF135, PPP1R3F, PIK3CG, ZBTB16, KPTN, DGKZ, SOD1, CACNA1F, LZTR1, RPS6KA3, NSMCE3, PTK7, IQSEC2, GLRA2, PCDHA10, EHMT1, NTNG1, SLC29A4, SLC33A1, SGSH, LAMC3, CELF6, ASXL3, XPC, PRODH, SIN3A, SEZ6L2, CACNA1H, CHKB, JAKMIP1, TBC1D31, CHRM3, KIAA1586, RAB43, EEF1A2, FGFBP3, ELAVL3, SHANK2, HLA-A, BCKDK, LRP2BP, BBS4, KHDRBS2, TCF7L2, GRIK2, DPP6, AMPD1, GPD2, SCN1A, DNER, ICA1, CACNB2, PAX5, GOLM2, CSMD1, DCTN5, TOP3B, ACTN4, ERBIN, APBA2, SCN7A, CAMSAP2, MED13L, CNTN3, PVALB, MSR1, SETBP1, DLX2, ERG, AFF2, EGR2, ZWILCH, PXDN, RAB39B, PECR, PTPRC, MNT, ABCA10, DLX1, ASH1L, SLC22A15, GRIN2A, SLC25A27, DDC, NRCAM, ANK3, LAMA1, MEF2C, PCDHA1, CXCR3, MTOR, ATXN7, MYO16, TM4SF20

Column: 41598_2018_22753_MOESM5_ESM.xlsx-Table_S4-Gene_id
Caption: only detected 67 genes with altered expression in the offspring with ASD (Supplementary Table **4**)  Table S4
Genes (688): TPT1, MYO18B, LGR5, CTSS, THBD, ORAI2, SORCS3, GALNT14, MBP, NID1, CACNA2D4, PODNL1, CREM, KIF19, SHISA6, NPTX2, LST1, TNIP3, GRM2, PLAU, ACADSB, SCG2, VIM, NTN1, NPTX1, LYPD1, AOAH, DYSF, MYBPC1, PLEKHA1, HLF, BTG1, CASS4, DES, SELENOP, WNT5A, TGIF1, PDE4C, AP1S1, COLEC11, HBB, MRAP2, DCN, MMP2, ADCYAP1, CTSC, HLA-DRB1, DAPK2, ACSS1, TUBB2B, HAS2, TAC1, RGCC, UBASH3B, ANXA1, PABPC4, ANO7, HLA-DRA, IFI6, ACTA1, HTR2A, CLDND1, RIT2, GNG4, WNT7B, PPP1R14C, ESYT3, STMN1, FABP5, MET, CACNA1G, PIEZO2, ABCC3, RCAN1, GBP2, LAMP5, LOXHD1, NECTIN1, GRIN2C, GOLT1A, RNASE6, LPAR1, STX2, LTBP2, GAL3ST1, PAQR8, CLCA4, NRAP, LGI2, FN1, GHRL, SNCG, GALNTL5, PGRMC1, SCN5A, RELB, SH3RF2, PRSS16, KISS1R, CSRP1, ATP1B4, PCDH8, RRAD, PAMR1, PTPRO, BCAS1, CHI3L1, TGFBI, TMEM150C, HTR1E, TNFSF13B, GUCY1A1, CXCL16, RAB26, MFGE8, SLC24A2, RGS10, GCNA, AVP, SH3TC2, A2M, LMCD1, CD93, CHST10, PER2, CD37, EIF5A2, SERTM1, SBNO2, NFKB2, SNN, C11orf96, TEX53, TTYH2, HLA-C, LBH, PLLP, SRGN, VAMP8, HS3ST1, NR4A3, CDH20, CNTN6, RHBDF2, PNOC, GABRD, COL6A3, ANXA2, NPY, H1-3, SIK1, FABP7, HS3ST4, LYZ, ANKRD6, MOB3B, SSC5D, PLAAT3, SPINK8, CHGB, COL4A5, MVD, TRIB1, DUSP5, ITGAX, ETNPPL, OSTN, CRH, CERCAM, NKX6-2, MGP, COL6A2, C1QL1, PLP1, FAM107A, GNLY, IDH1, PAIP2B, CXCL12, FANCB, ST18, PLEKHA4, C7, CEBPD, PAX7, PDPN, OPRM1, SHANK1, TMEM215, CENPK, ALOX5AP, CXCR4, FUT9, NAT16, GAD2, EMP1, PHGDH, ADAMTS12, GPR68, COL15A1, ADRB1, MS4A6A, S100A10, ACBD7, KLHL6, C1QB, SPINT1, ERBB3, C2CD4C, LGALS3, AQP3, DUSP6, SLCO1A2, FCHO1, KCNK6, MS4A4A, FAM163B, SLC24A3, KLHL1, SPP1, KLF10, HMGCS1, VLDLR, SV2C, LAPTM5, TNFRSF12A, RFLNB, UGT8, HMGCR, SERPINE1, IGSF9B, STAC2, GRK5, C8G, ABCA8, C1orf53, ASPA, TP53I11, TLE4, PCYOX1L, CDK1, CACNA1H, PLPPR1, METRNL, ENPP2, NDRG2, DOCK5, RORB, BOK, SOX4, PTPRC, FDCSP, NUPR1, BCAN, SOCS3, GPR26, GTF2I, S1PR5, PTGS2, WFDC3, CSF3R, LAMA4, PDYN, ITGAM, HSPG2, CYP27C1, LMO2, TIPE3, AMOTL2, ANLN, SCN4B, MYO10, ADRA1B, HLA-B, PROS1, CNP, PCDH17, TLE3, C5AR1, BDNF, TNFRSF1B, MAF, MAG, FAM20C, CNTN2, SNTG2, CPLX3, SLC12A7, COL24A1, KIAA1755, KYNU, KCNH8, CDK18, TYROBP, APOC1, USH1C, RCBTB1, SLC2A9, STK10, NREP, CFAP119, ARHGAP36, ADTRP, PCSK5, EPHA7, CYP2J2, GPC4, SLC25A48, TMCC2, LSP1, SLN, CCN1, PCP4L1, KLHDC8A, PDE1A, CHPF, IGFBP7, IGF1, TENT5A, TMIE, FCER2, GRM3, SLC45A3, CHRNA2, F2RL1, ZFP36, NPL, GPR153, PMEL, ZNF217, IL17RE, SLC7A5, NCF4, NR4A1, LUM, SEMA3E, CMKLR1, STC1, PLTP, GJB1, MYO5B, APOC2, F3, PI15, SLC16A3, EFR3B, COBL, FAM107B, NCOA4, KCNA2, DIRAS2, CDKN1A, HSD17B12, KCNJ1, MXRA5, KCNK9, GPR37, VGF, PTBP3, GABRG1, VSTM5, NTSR2, ANKRD40, PMEPA1, PSMB6, OPALIN, VNN2, ISM2, MSR1, CFAP44, STRIP2, SRPX2, WDR46, MMP14, TRIM54, PSD2, VWF, RGS2, MAP2K6, NAPEPLD, KLK7, FRMPD2, ACTC1, PENK, CAPG, KLK6, PFKFB3, PLEKHB1, LRRC63, TCERG1L, KIRREL1, SPX, NIBAN2, FXYD3, LDHD, SEMA3A, WNT2, PLD4, C1QC, IRAG1, CCK, GSTM1, CRHBP, DNAH6, CDKN1C, CXXC4, SLA, DCLK1, TROAP, PSMD8, CSF1R, MTUS1, CD74, CLEC7A, AMIGO1, AQP1, FBXO40, NGFR, ADSS1, NWD1, HLA-A, TNC, TREML1, ALDH1A1, UBE2QL1, RAB13, LRRFIP1, ARRDC3, LAMB3, MUC6, FOS, CYTIP, FEZF2, FNDC5, ENG, ABHD6, GPX3, ACTA2, VEGFA, PCDH18, TMSB4X, PAH, PAM, GCAT, ACSBG1, HS3ST2, GPR17, RUNX3, STC2, TEAD4, GREM1, NCKAP5, ARHGEF37, QRFPR, TJP2, IP6K3, GPR3, LPP, PLEKHH1, GZMB, IBSP, CES2, GAD1, ALPK3, KANK4, OLFML2B, EMILIN2, CDCP1, PRKCQ, MRO, SYTL3, SLC7A7, DNAJB5, VSTM2L, EIF3CL, HLA-DQA1, LAMC3, SLC11A1, HLA-DRB5, HECTD2, TMEM268, CCNA1, CMTM5, NXPH4, FCER1G, SERPINH1, CH25H, FILIP1, C1QA, EGR1, TIMP1, LDB3, MS4A7, RASGEF1C, SLIT1, CAMKV, IL17RC, CYBA, WDR62, NRN1, CRABP2, CD4, COX6A2, ARHGDIB, GLP2R, ATF4, HPSE2, CD22, SLC60A1, ISLR2, OR7A5, PIP4K2C, AMER2, TLCD4, DUSP4, PRR18, MAN2A1, NGB, COL3A1, IL1RAP, ACOT11, FBLN1, FABP3, HUNK, ARC, PPP1R11, APLNR, APOA2, NPFFR2, ZNF491, SMOC1, SEPTIN4, FBLN5, HLA-DQB1, PTPRN, INHBA, CADPS2, HRH3, SULF1, F2R, VMO1, THEMIS, OPRK1, SFRP1, ITGB2, HSPB3, CCDC184, MKI67, OLR1, SLCO2A1, PIP4K2A, RGS16, COL4A1, SLC1A6, NPTXR, PTPRU, SLC25A18, GPR63, EME2, SUSD2, TET3, STOX1, LIFR, EPM2A, IL10RA, SECTM1, SPOCD1, THNSL2, HES7, BTNL9, RGS1, HAPLN4, RELN, NUDT4B, LRP2, SLC14A1, HAPLN2, CXCL14, COL4A2, RTKN, TCIM, TREM2, RIMS3, CORO2A, CACNG4, RNF128, TF, TMEM71, PAQR6, ADRA2A, CARTPT, ENPEP, LOXL2, BUB1, DAAM2, SLC2A3, FCGR2A, MYLK3, IL11, SYT15, CYB5R2, RASGRP1, RXFP1, ELOVL1, CD244, SPRY2, SAT1, CLSTN2, QDPR, ACVR1, KCNJ4, SCN2B, DBNDD2, PLEKHA6, COL1A1, TRPM3, HOMER1, OSBPL3, PARP14, MEFV, IL7R, TMEM158, SAMSN1, FOSL2, MOBP, COL13A1, TMEM144, ODAPH, ENPP6, KIF26B, BMPER, MAN1A1, ADCY5, CARNS1, ZNF704, MNDA, HHIP, RANBP3L, KIF6, SYK, FAM187A, PXK, CUX2, PHF21B, RGPD6, SLC6A1, COL1A2, PGAP1, IL11RA, KCNH5, CPNE4, ERMN, ITIH2, MDFI, HDAC9, C1QTNF12, TTYH3, NUDT1, HRH1, FPR1, SELPLG, ATP2C2, SST, MATK, SHROOM1, DSG3, AEBP1, VXN, DUSP1, COL5A1, PRDM1, CIDEA, IGFN1, BMF, CNFN, KLHL14, SLC5A11, TGFB1I1, ENOX2, S100B, ITPKB, ULBP1, B3GALT2, CLPSL1, MRC2, MAN2A2, FOLH1, LGALS9

Column: 41598_2018_22753_MOESM5_ESM.xlsx-Table_S4-Associated_Gene_Name
Caption: only detected 67 genes with altered expression in the offspring with ASD (Supplementary Table **4**)  Table S4
Genes (711): TNC, KCNH8, S100B, NGB, SCN2B, MYBPC1, TPT1, SAMSN1, COL5A1, KLK7, CNP, ACSBG1, SECTM1, GAD2, HPSE2, COBL, FAM20C, CLCA4, LGR5, RCBTB1, IL17RE, FUT9, EME2, HLF, ANXA1, ACTA1, GPR17, GAL3ST1, MRO, FCHO1, PAX7, RORB, TTYH3, FNDC5, SLN, BMPER, PLAAT3, OR7A5, SLC60A1, PLEKHA4, HLA-DPB1, EIF5A2, CAPG, EGR1, ATP1B4, SLC2A3, PDE1A, STC1, GOLT1A, CD37, PAQR6, LUM, CXXC4, GUCY1A1, ATF6B, CD93, SST, PIEZO2, GRM3, HSPG2, RXFP1, ANLN, COL1A2, H1-3, WNT5A, FABP5, TMEM158, FANCB, C1QTNF12, IL10RA, PTGS2, FBLN1, CENPK, GNLY, NRN1, WDR62, TTYH2, PCP4L1, SOCS3, CLDND1, NCOA4, PRDM1, HUNK, TREM2, BMF, AP1S1, NDRG2, HLA-DRB1, CHPF, SLC25A48, ERBB3, CNTN2, CCDC184, ENPP2, ATP2C2, ETNPPL, FILIP1, SYK, LYZ, PMEL, THBD, SAT1, SLC24A2, TGFBI, BRD2, CRHBP, HOMER1, GABRQ, MBP, HMGCS1, SPRY2, OSTN, PSMB6, MAN1A1, ACBD7, FPR1, S1PR5, HSD17B12, NGFR, DAAM2, GBP2, CARTPT, CYBA, MTUS1, CAMKV, RGCC, MYO18B, PTPRO, RELN, PLEKHB1, COLEC11, ADSS1, CYP27C1, SMOC1, GCNA, ACOT11, TRPM3, CSF3R, ISM2, DCLK1, IP6K3, ARHGAP36, FXYD3, SLCO1A2, H4C6, DIRAS2, COL4A2, PAM, HLA-C, IGF1, TAP2, SLA, RASGRP1, SOX4, RIMS3, CSRP1, TP53I11, EPHA7, FOLH1, CES2, RHBDF2, BDNF, QRFPR, NID1, SLC1A6, PGAP1, FABP7, C1QL1, CXCL12, VSTM2L, MS4A4A, KYNU, GRM2, VXN, RASGEF1C, SEMA3A, GREM1, APOC2, SLCO2A1, PLD4, CHI3L1, TNIP3, CDH20, COL13A1, VNN2, SCG2, ADRA2A, PNOC, PHGDH, ATF4, SSC5D, SCN5A, B3GALT2, STMN1, UBASH3B, RAB26, STX2, USH1C, GHRL, NUDT1, TMCC2, SELENOP, C11orf96, CPLX3, COL1A1, C5AR1, SRGN, PAMR1, AMIGO1, ASPA, ELOVL1, BUB1, HHIP, CHN2, IFI6, PRSS16, ITPKB, SHROOM1, LSP1, CDCP1, SLC7A5, HRH3, CD4, C7, LYPD1, STOX1, CYB5R2, COL6A2, CADPS2, PMEPA1, TJP2, CARNS1, ITIH2, IL11, HMGCR, SFRP1, TREML1, ARC, CYTIP, ARRDC3, MFGE8, TMEM71, HAS2, SLC12A7, PPP1R11, SPOCD1, MAP2K6, DAPK2, BCAN, MEFV, RELB, PAQR8, THEMIS, CLEC7A, PTPRC, ODAPH, MOG, ST18, F2R, VWF, GNL1, PDPN, ADCYAP1, PCDH18, APOA2, TYROBP, CDKN1C, MATK, KANK4, TNFSF13B, NCKAP5, RRAD, HAPLN4, ALPK3, TRIM54, LAMC3, AOAH, ZFP36, LAPTM5, TUBB2B, CXCL14, RNASE6, RAB13, HS3ST4, ANKRD6, PSMD8, S100A10, SLC6A1, SLC7A7, SLC14A1, THNSL2, LRRFIP1, SPINK8, PLEKHA1, GALNTL5, SPINT1, DYSF, COL6A3, MOBP, MDFI, NPTX2, NAT16, PI15, EPM2A, CALCA, FBLN5, TCERG1L, DUSP6, PCYOX1L, FBXO40, FCER1G, MAN2A1, ITGAX, PDE4C, HLA-DQA1, C1QB, GPX3, COL3A1, GABRD, WNT7B, PLPPR1, OPRM1, ZNF491, ENG, KLF10, STAC2, CCHCR1, CMTM5, AQP1, GNG4, PLEKHH1, MNDA, SNN, GPR153, NIBAN2, HES7, UBE2QL1, ESYT3, DDX39B, PCDH8, FRMPD2, PRKCQ, ZNF704, PLEKHA6, IDH1, MAN2A2, C8G, KISS1R, DOCK5, RGS1, TGFB1I1, KCNK9, LST1, WFDC3, LMCD1, KLHL1, KCNA2, BCAS1, HLA-DRA, FAM163B, FCER2, ACSS1, EFR3B, GLP2R, PTPRN, PGRMC1, GRIN2C, FEZF2, DES, TLCD4, GZMB, PLAU, PLP1, STC2, CASS4, STK10, HBB, HLA-DRB5, SLC45A3, SLC25A18, RGS16, AMOTL2, VLDLR, ARHGDIB, ITGB2, LPP, TEAD4, CACNA1G, GPR37, CLPSL1, MMP2, PLTP, KIF26B, PER2, RTKN, ABHD6, NKX6-2, MAG, LBH, LDOC1, SULF1, RNF128, NAPEPLD, NPFFR2, MRC2, SLIT1, SERTM1, ZNF217, CMKLR1, KCNH5, AEBP1, PARP14, TET3, SLC5A11, CUX2, CH25H, NREP, ENPEP, CACNA1H, CRABP2, SNTG2, SUSD2, LIFR, MAF, MYO10, SYTL3, FCGBP, LDHD, SH3RF2, NXPH4, NUPR1, SH3TC2, GALNT14, NR4A1, DCN, SRPX2, PTPRU, CEBPD, COL24A1, SLC2A9, TF, RGPD6, PIP4K2C, F3, LTBP2, ANO7, HTR2A, PAH, PODNL1, DNAJB5, AQP3, CFAP119, IBSP, H3C7, LOXHD1, GABRG1, NTN1, FOSL2, MSR1, SERPINE1, SPP1, DUSP1, CPNE4, ADAMTS12, PXK, KCNK6, PFKFB3, TROAP, ACADSB, NPL, LAMP5, IGSF9B, SELPLG, AVP, MOB3B, MRAP2, RGS10, CDK1, LAMB3, DNAH6, CACNA2D4, NPTXR, DUSP4, HLA-DQB1, CTSS, PRR18, CYP2J2, MGP, KIF19, PROS1, EIF3CL, CDK18, TLE4, SV2C, ORAI2, PAIP2B, DSG3, IGFBP7, APOC1, ABCC3, ERMN, ACTA2, MMP14, LRP2, CHRNA2, CDKN1A, NUDT4B, CCN1, C1orf53, CRH, ACVR1, PLLP, VMO1, CFAP44, MS4A6A, OPRK1, SORCS3, SLC16A3, FDCSP, VAMP8, FAM107B, ISLR2, CXCR4, ACTC1, OLR1, TNFRSF1B, FABP3, FCGR2A, ALDH1A1, HECTD2, H2AC14, MXRA5, CD244, GAD1, CHGB, APLNR, PDYN, ADTRP, LAMA4, KLHL14, ULBP1, COX6A2, MS4A7, COL15A1, FN1, RANBP3L, DBNDD2, GPR26, OLFML2B, VEGFA, VGF, EMILIN2, MVD, SYT15, KLK6, LMO2, OPALIN, ENPP6, ADRA1B, KCNJ1, VSTM5, NR4A3, PENK, HLA-B, WDR46, CIDEA, PHF21B, CORO2A, RFLNB, LGI2, MYO5B, PSD2, GPIHBP1, CACNG4, FAM107A, TMSB4X, CNFN, CD74, NPY, H2AC16, TIPE3, HRH1, KCNJ4, SPX, GPR68, STRIP2, C1QC, RPP21, LGALS3, TCIM, CCNA1, MUC6, MET, TAC1, ENOX2, TMIE, SIK1, ALOX5AP, CLSTN2, PABPC4, PRRC2A, TLE3, IL1RAP, CERCAM, NCF4, CXCL16, RUNX3, RIT2, SLC24A3, UGT8, NECTIN1, VIM, IL7R, SLC11A1, SERPINH1, GJB1, RCAN1, EMP1, TNFRSF12A, RGS2, GCAT, ARHGEF37, TENT5A, NPTX1, FOS, CREM, TIMP1, GPR3, GPC4, QDPR, KIF6, PPP1R14C, IGFN1, C1QA, F2RL1, IRAG1, A2M, BTG1, TMEM215, IL11RA, NWD1, SCN4B, TMEM150C, TRIB1, LRRC63, OSBPL3, ANKRD40, H2AC4, ITGAM, BTNL9, SHANK1, PTBP3, FAM187A, GTF2I, GPR63, CYFIP1, TRIM26, MKI67, HLA-A, LPAR1, SBNO2, KLHL6, PIP4K2A, NRAP, HDAC9, ADCY5, GRK5, METRNL, IL17RC, C2CD4C, SEMA3E, CCK, CTSC, KIRREL1, AMER2, PAK6, SNCG, LGALS9, INHBA, HSPB3, TGIF1, SHISA6, ANXA2, TMEM268, DACH1, HTR1E, WNT2, KIAA1755, DUSP5, NFKB2, CSF1R, ADRB1, PCSK5, BOK, ABCA8, CHST10, HAPLN2, LOXL2, TMEM144, MYLK3, COL4A5, LDB3, HS3ST2, NTSR2, CD22, CNTN6, HS3ST1, PCDH17, GSTM1, COL4A1, KLHDC8A

Column: 41598_2018_22753_MOESM15_ESM.xlsx-Table_S14-Gene_Symbol
Caption: genes differed between the offspring with and without ASD (Fig. 3b and Supplementary Table **14**)  Table S14
Genes (332): KDM4B, DUSP22, IFNGR1, NCKAP5, EIF4EBP2, MAGEL2, PLN, SYT17, CDKN1B, DIPK2A, TNRC6B, KMT2C, TCF20, ERG, BCAS1, PRKDC, MYO16, TLK2, ADARB1, GRID2, PLCD1, ELAVL2, DISC1, ANK3, CUL3, CHRM3, SNX19, ATG7, SMARCA2, WDFY3, WNT2, PER1, KAT6A, NSD1, ERBB4, ROBO1, KMT2A, HS3ST5, PRKCB, MBD1, AKAP9, ATP10A, APH1A, TRIP12, SLC22A15, EPHB6, CACNA1B, CHD2, GRIN2A, ZWILCH, DPP10, HDAC4, UBE2H, SNAP25, CNR1, TRIO, PCDHA5, PAX5, CELF6, VIL1, SRRM4, CDH11, VASH1, HLA-DRB1, UBE3B, TET2, ASS1, AFF4, PSD3, TRIM33, DLG1, PTPRT, RASSF5, CSMD1, TAF1C, PDE1C, REEP3, PXDN, ARHGAP32, EFR3A, CACNB2, UBA6, NOS1, CNTNAP5, SLC39A11, MAPK8IP2, P2RX5, TSPOAP1, GRIK2, NEO1, DLGAP1, PTGER3, SYNE1, SYNGAP1, ZNF462, PRUNE2, SHANK1, DAGLA, NCKAP5L, GNA14, FOXP1, BCKDK, GALNT14, DNM1L, AGAP1, DPP6, HTR3A, BIN1, MBD3, ETFB, CACNA1A, CACNA1D, CNTNAP4, MDGA2, LAMA1, MED13L, ASTN2, ADCY5, NIPA1, SLIT3, GRM7, NR3C2, ZNF407, NRCAM, ZSWIM5, GRIK4, ANKS1B, ZNF559, SLC6A4, MCPH1, ESR2, CYFIP1, ARNT2, NLGN2, ITGA4, PDE4B, CHRNB3, SMG6, CNTN4, DLX2, PREX1, KATNAL2, PLXNA4, RPS6KA2, VPS13B, SPAST, CADPS2, CACNA1C, TSC2, SDC2, FAM135B, MTHFR, MACROD2, HLA-B, GABRB3, SNRPN, PLAUR, KMT2E, PLCB1, SLC29A4, HLA-A, ATP8A1, KCNT1, AVPR1A, CNTN6, CGNL1, SCFD2, CTTNBP2, DLG4, MYO9B, HEPACAM, PCDHA1, CDH8, NF1, EXOC3, ROBO2, SLC16A3, PTPRB, KCNJ12, JMJD1C, DCTN5, ZNF713, ESRRB, SYN3, EIF4E, POT1, KCNJ15, PACS1, STX1A, HTR2A, ABCA7, RAB11FIP5, FHIT, BDNF, BRCA2, CMIP, WAC, PCDHA4, CD38, CAMTA1, SETDB2, MET, MTOR, DIP2A, CNTNAP2, CADM1, BCL2, CTNND2, PARD3B, PCDH15, NAV2, DDC, GABRA5, SGSM3, NELL1, ADAMTS18, TPH2, ARHGAP15, GAN, PAX6, GRIP1, P4HA2, NAALADL2, DDX11, LAMB1, PATJ, TTI2, GPR85, HERC2, YWHAE, TM4SF20, USP45, DEPDC5, PIK3CG, DAPK1, GNB1L, EP400, PRKD1, HOMER1, SLC1A2, ZNF8, SLC6A1, UTRN, ATP2B2, HYDIN, CDC42BPB, GABRB1, FOXP2, CACNA1E, ICA1, MBD4, TTN, MCC, CBS, SYT3, CIB2, RELN, NDUFA5, KCTD13, CLSTN3, BAIAP2, SETDB1, ALG6, PCDHA3, CDH9, TSC1, RNPS1, XPC, TPO, SETBP1, TUBGCP5, RBFOX1, ADORA2A, ITGB3, SLC33A1, DUSP15, DYDC2, PCDHA8, KDM6B, HMGN1, CACNA2D3, UBR7, APBA2, THAP8, DAB1, ARHGAP33, PRKN, PCDH9, CDH22, NUP133, TBL1XR1, ACHE, GSN, YTHDC2, NBEA, PINX1, NRXN1, SOX5, CHKB, MOCOS, TOMM20, SCN4A, PTK7, DST, IL16, OXTR, SDK1, AMT, STYK1, THBS1, RNF135, TBC1D7, PCDHA6, KCNMA1, LRP2BP, CEP41, CNTN5, SLC38A10, MCM4, YEATS2, MAPK12, VLDLR, ABCA10, RB1CC1, EXOC6, KCNQ2, ABAT, KHDRBS3, CACNA1I, CNTNAP3, EML1, GIGYF2

Column: 41598_2018_22753_MOESM18_ESM.xlsx-matched_Pa-Gene_symbol
Caption: expressed genes and 60% of known maternally expressed genes (Supplementary Fig. 5 and Table **17**)  Table S17
Genes (32): NAP1L5, GLIS3, ZFAT, PRDM16, ZC3H12C, OBSCN, TMEM52, PURG, GABRB3, EGFL7, PIERCE1, GATA3, PEG3, SNRPN, ZDBF2, IGF2, NKAIN3, GABRA5, MEST, TSHZ3, KBTBD3, SIM2, BMP8B, SDHD, WT1, CYP1B1, SNURF, ZIM2, SPON2, MAGEL2, PEG10, CDH18

Column: 41598_2018_22753_MOESM18_ESM.xlsx-matched_Ma-Gene_symbol
Caption: expressed genes and 60% of known maternally expressed genes (Supplementary Fig. 5 and Table **17**)  Table S17
Genes (37): PTPN14, ZNF215, PPP1R9A, ZNF229, HTR2A, SLC22A25, SLC4A2, CHMP2A, USB1, FASTK, ADAMTS16, MZF1, CHST8, PLPP2, NTM, ZNF597, NAA60, MAGI2, SLC67A1, NLRP2, RB1, PHPT1, ACD, ALDH1L1, LILRB4, FGFRL1, UVSSA, ABCC9, PKP3, CPA4, CDK4, HOXC4, CALCR, E2F7, ATP10A, OSBPL5, KCNK9

Column: 41598_2018_22753_MOESM18_ESM.xlsx-Original_data-Gene_symbol
Caption: expressed genes and 60% of known maternally expressed genes (Supplementary Fig. 5 and Table **17**)  Table S17
Genes (196): CDK4, HOXC4, SLC22A3, LY6D, WRAP73, NTM, CHST8, FAM50B, DGCR6L, SGCE, SLC4A2, ZIM2, CD81, DLK1, MKRN3, PON2, CDH18, USB1, ABCG8, CFAP46, HOXA5, MAGEL2, CHMP2A, VENTX, HOXA11, MEST, ZFAT, FUCA1, ASB4, CSF2, FOXF1, GLIS3, USP29, CELF4, COPS9, CDKN1C, LIN28B, ZDBF2, FGFRL1, CALCR, ZNF597, ANO1, OR11L1, FOXG1, LILRB4, MPC1, PLAGL1, DCN, SIM2, DNMT1, AMPD3, GABRA5, WT1, DGCR6, ZIC1, GNAS, INS, ALDH1L1, HTR2A, SALL1, BTNL2, KBTBD3, MZF1, DDC, ZC3H12C, ISM1, EVX1, BMP8B, NDN, PEG3, ADAMTS16, HOXB3, ZNF264, PRDM16, GRB10, RBP5, BLCAP, SDHD, COPG2, NKAIN3, LDB1, PEX10, TRPM5, IGF2, C9orf85, DIRAS3, ZNF215, PIERCE1, PRR20A, PPP1R9A, B4GALNT4, TSSC4, LRRTM1, TMEM52, GDAP1L1, TMEM88, COL9A3, SLC22A25, CPA4, DIO3, SLC38A4, DHCR7, MRGBP, SOX8, ABCC9, KLF14, PTPN14, ATP10A, GFI1, PON1, TIGD1, RAB1B, HM13, E2F7, TMEM60, DVL1, PHLDA2, NAA60, VAX2, GATM, GATA3, MAGI2, CMKLR2, KCNQ1, FERMT2, GLI3, H2BC26, COMMD1, DLX5, DLGAP2, FASTK, HSPA6, TMEM255B, LMX1B, PAOX, NAP1L4, HOXB2, TFPI2, HES1, CYP1B1, APBA1, RPL22, HOXA3, ZFP36L2, UVSSA, OBSCN, TH, SNURF, GAREM1, TSPAN32, PKP3, TP73, KCNK9, ACD, ZNF229, HOXC9, SNRPN, HOXA2, IFITM1, HOXA4, IGF2R, PON3, MRAP2, GPT, SGK2, RB1, ASCL2, ZIM3, RASGRF1, NNAT, FBRSL1, GAB1, OTX1, CCDC85A, PHPT1, IMPACT, ZNF225, PEG10, NPAP1, PURG, SLC67A1, NAP1L5, GABRG3, SFMBT2, NKX6-2, PRIM2, CTNNA3, EGFL7, NLRP2, SPON2, OSBPL5, TSHZ3, UBE3A, PLPP2, RTL1, GABRB3

Column: 41598_2018_22753_MOESM12_ESM.xlsx-Table_S11-Gene; 41598_2018_22753_MOESM7_ESM.xlsx-Genes-Unnamed_2
Caption: 142 up-regulated and 312 down-regulated autism susceptibility gene isoforms (Fig. 2a and Supplementary Table **11**)  Table S11
Genes (310): NIPBL, SMARCC2, RELN, SIN3A, GPR85, LRRC7, HTR7, AHI1, KAT6A, KHDRBS3, NIPA2, GABRA1, ABAT, ANKRD11, HMGN1, EPHB2, FER, PHRF1, ARHGAP15, GRIN2A, DEPDC5, GRM4, TAF1C, PTGS2, BCAS1, DGKZ, TRIP12, ADORA2A, NUP133, PARD3B, TGM3, ADORA3, CACNA1E, GRIP1, SLC4A10, LAMC3, FOXP2, HYDIN, DMXL2, EXOC6B, MCM4, BIN1, PTK7, STK39, PREX1, SYNE1, BDNF, MSR1, ERBIN, UBE2H, VPS13B, GRM7, ZNF827, MED12, CNTNAP5, APBA2, CNTN5, NLGN3, ACE, MAL, RANBP17, BICDL1, POGZ, KMT2C, SCN5A, SYNGAP1, GPHN, GRIN1, P4HA2, GTF2I, MAPK12, NRXN1, DNMT3A, AGAP1, PDE4A, CACNA1A, ROBO2, RPL10, ZNF385B, RAB11FIP5, MTOR, KMT5B, AP1S2, F13A1, RAPGEF4, PLCB1, PTPRB, P2RX5, ALOX5AP, AKAP9, GPR37, GALNT13, TNRC6B, EML1, UBL7, CSMD1, PCDH15, DLG1, PINX1, RIT2, KCNQ2, FABP5, NRP2, SATB2, SNX14, HDAC3, PAH, SETD5, SERPINE1, ANKS1B, APP, RBFOX1, SOX5, SHANK2, DOCK10, DIP2A, PCDH8, TCF4, PLAUR, SLC6A1, SLC30A3, IL1R2, DNER, ACHE, CEP290, MET, CACNA1D, VASH1, NRXN3, GPD2, ERMN, TSPOAP1, CTNND2, FOLH1, EPS8, IMMP2L, ARHGAP33, PTPRT, CDKL5, MAPK3, CACNA1H, COP1, LRBA, TRIO, SHANK1, CNTN4, CLN8, SPARCL1, FHIT, HLA-A, JARID2, TTN, NRG1, GABRB1, ATRNL1, HLA-DRB1, LZTS2, EMSY, CACNA1G, WNT2, SUCLG2, EPHB6, PDE4B, KPTN, NIPA1, DDX11, NTRK3, CHD8, TBC1D5, ROBO1, UTRN, SYT17, TMEM231, AHDC1, RAB2A, GAD1, GIGYF2, RPS6KA2, TSC1, SYT3, MAOB, GABRA3, GNAS, DMPK, TSPAN7, PAX6, GRIK3, CCDC91, NCKAP1, BCKDK, ZMYND11, FBXO15, USP45, DNM1L, HDAC4, WAC, SLC16A3, OCRL, TBR1, ATXN7, NTNG1, DPP6, TBC1D7, DLG4, XPC, SLC27A4, MBD1, VIP, NPAS2, SGSM3, MACROD2, CSNK1D, MBD4, ST8SIA2, ATP8A1, AGBL4, DEAF1, SLC1A2, TSC2, SND1, GABRQ, MCC, ATG7, CADPS2, LPL, TNIP2, CHKB, THBS1, SMARCA2, LRP2, MYO16, GOLM2, ARHGAP24, NFIX, PVALB, MAP2, KCNMA1, PTPRC, RAB43, CC2D1A, THRA, GRM5, CYFIP1, PDE1C, YWHAE, DAPK1, BAIAP2, PRUNE2, GSN, PSMD10, SLC39A11, EFR3A, CACNA1C, TOP3B, TCF7L2, BBS4, KANK1, PTPN11, NAA15, ELP4, VLDLR, CAMK4, RNPS1, RORA, KIF13B, CTNNA3, MEF2C, KIRREL3, GUCY1A2, JMJD1C, MED13L, CADM1, AFF4, EHMT1, PTEN, NFIA, OPRM1, SLC25A14, HERC2, HLA-B, RBM8A, EGR2, CNTNAP4, ERBB4, ICA1, NRXN2, UBE3C, ZNF559, CELF4, GABRB3, GALNT14, HOMER1, GAP43, MYO9B, CDC42BPB, ZBTB20, SH3KBP1, PRODH, UPF3B, ST7, CBS, DLX1, CDH8, DOCK4, TERF2, RBMS3, OGT, ACTN4, LIN7B, CD44

Column: 41598_2018_22753_MOESM16_ESM.xlsx-Table_S15-Gene
Caption: 10, September 2016 and known human imprinted genes from the Geneimprint website (Supplementary Table **15**)  Table S15
Genes (194): CALCR, ABCG8, DVL1, SNRPN, KCNK9, CHMP2A, LILRB4, ASCL2, SLC38A4, DLGAP2, ISM1, FAM50B, GFI1, LIN28B, PON3, VENTX, GABRA5, GRB10, OBSCN, ACD, SALL1, GLIS3, DDC, PAOX, WRAP73, COMMD1, CTNNA3, NAA60, IGF2R, RB1, MEST, DIRAS3, LDB1, DCN, SGCE, TMEM255B, TH, RBP5, MAGI2, HTR2A, SPON2, HOXA2, UVSSA, PEG3, ZNF264, BLCAP, TSSC4, IMPACT, NTM, PRIM2, RPL22, PTPN14, NPAP1, ZIM2, KCNQ1, COPS9, SFMBT2, MRAP2, PIERCE1, ZDBF2, FERMT2, ADAMTS16, B4GALNT4, SOX8, DGCR6, COPG2, GAREM1, PHLDA2, FOXF1, DNMT1, TIGD1, USB1, SDHD, ZNF229, CMKLR2, ZFP36L2, GATM, PLPP2, NNAT, TMEM52, DHCR7, SIM2, NLRP2, SNURF, IFITM1, SLC4A2, CFAP46, CELF4, GDAP1L1, MCTS2, BMP8B, MAGEL2, TP73, HSPA6, CYP1B1, KBTBD3, BTNL2, LY6D, TMEM88, VAX2, DIO3, GPT, CD81, HOXC4, GATA3, FGFRL1, TSHZ3, MKRN3, EGFL7, RAB1B, PRDM16, CCDC85A, EVX1, PPP1R9A, ZNF215, TFPI2, TMEM60, DGCR6L, DLK1, NDN, GABRG3, HOXA11, NAP1L4, FOXG1, GABRB3, FBRSL1, CDKN1C, ZNF597, HM13, NKAIN3, OTX1, ZFAT, AMPD3, ANO1, PON1, LRRTM1, SGK2, INS, TRPM5, APBA1, CPA4, HOXA5, ATP10A, H2BC26, HOXA3, CDH18, NKX6-2, PEG10, GNAS, E2F7, USP29, PEX10, PON2, NAP1L5, ZNF225, CSF2, SLC67A1, CDK4, HES1, HOXC9, LMX1B, CHST8, GAB1, KLF14, PKP3, COL9A3, PHPT1, UBE3A, L3MBTL1, OR11L1, HOXA4, MRGBP, HOXB2, ZIM3, ASB4, ZC3H12C, FUCA1, HOXB3, MPC1, TSPAN32, RASGRF1, ALDH1L1, DLX5, ZIC1, PURG, RTL1, IGF2, GLI3, MZF1, ABCC9, OSBPL5, FASTK, PLAGL1, C9orf85
